Paper: PMC12681815
Gene lists read by software from the paper's tables and supplementary files (Rummagene). Names were converted to human gene symbols, whatever the organism studied; row order is not kept.

Column: main.nxml-Table_2-Candidate_Surrounding_gene_100_kb_5
Genes (15): AR, AVEN, BTBD17, DMXL2, EDA2R, EFNB1, FMN1, GLDN, KCTD15, LAS1L, MSN, MYOF, STARD8, ZC3H12B, ZC4H2

Column: main.nxml-Table_3-P_Value4
Genes (6): AR, CIMIP1, LRP1, NTM, OLFML2B, RNF216
